Paper: PMC7205785 (part 1 of 4)
Source: Rummagene, which extracts columns of genes from supplementary tables. Genes are given as human symbols even where the study used another organism, and not in the table's order.

Column: JCMM-24-4981-s006.xlsx-up_siWTAP_vs_siNC-siWTAP_vs_siNC_up-regulated_genes
Caption: and 495 down‐regulated genes were identified in WTAP‐deficient endothelial cells, respectively (Figure 2C; Table **S5**)  Table S5  Click here for additional data file
Genes (445): PHF3, VPS37B, LIMK1, SEMA6B, DUSP23, TUBD1, UBTF, SNRNP25, C1orf122, ZNF777, MEGF9, MED22, GHRL, ACTR1B, PKP4, SUFU, CBX6, GPRIN1, H3C2, NR2F2, HEY2, PLOD1, G6PC3, NOMO1, EPN1, IER3IP1, CTSD, FSCN1, GMPPA, G3BP2, GAS2L1, SDF2L1, CENPB, BTBD2, HYAL2, GCAT, BFSP1, H2AJ, BUD13, PITPNM2, FEZ1, CNTROB, RRP9, ETAA1, DIPK2B, DCHS1, MTCH2, AADAT, MYC, SLC66A2, NES, NOLC1, KDM2B, POLN, NAF1, PDE3A, CYP27A1, MAML1, H3-3A, SLC27A4, ZSWIM4, FAAP100, TPM2, TMEM117, RNF187, KRTCAP2, GANAB, FBRSL1, ICAM2, DBN1, SLC2A1, TMEM97, TSHZ3, H3C8, LPCAT1, RAC3, MRPL36, CAMLG, HMOX1, ZNF180, ENC1, BRI3BP, SIVA1, IMPDH1, TMEM160, KCTD16, BAIAP2, NELFB, ULK3, CCNE1, CA11, RALGPS1, MVB12B, H4C13, BCL2L1, CENPM, CHAF1A, DVL1, SHISA2, PRKAR2A, BCL7A, MSL1, CXCL12, ABT1, RGL3, TTLL12, OXLD1, LRRC36, GINS3, TCF3, RRM1, TESK1, ANKRD36, INPP4A, TPGS1, ANGPTL2, CCDC32, ALDH1B1, KLHL22, CTSF, PDE3B, ESS2, DIXDC1, ZBTB45, H3C13, ZNF593, TMED8, DUSP22, NUCKS1, CYB5R5, TYSND1, DENND10, ADAM15, CSNK1G2, CDR2L, PTMS, ADAMTS9, BICD2, NACC2, RAVER1, SYDE2, FAM3A, PRDX4, TRUB1, CATSPER2, APLP1, ZBTB46, H2AC11, DYNC2LI1, FBLN7, SMTN, HACD3, WDR76, ANKRD33, PIP5K1C, CLEC14A, ID1, CRLS1, EGLN2, SCARA3, HIC1, H2AC14, PSPH, RGS19, CRELD2, TUBG2, EPOP, STRIP2, NPM3, TPM4, STK11, FANCB, CCDC107, MCEE, SH2D3C, MPZL2, MT1H, VWA1, RGPD5, ZFP62, HAUS8, PLEKHG4, NEGR1, TOE1, H3C7, ARHGEF9, DGUOK, H2AC17, ZNF43, SHISA5, PRMT6, HACL2, TFRC, CCDC57, SOX4, ST6GALNAC4, MAP2K2, BCAM, MECR, KCTD1, PECR, MMP14, NUP107, LNX2, ARHGAP39, PGAM5, PLXNB1, SSNA1, PROSER3, VAMP7, ZNF354C, ESRP2, SCAND1, THAP7, CARS2, GPSM1, MYBBP1A, FBXL15, VOPP1, ADAMTSL1, EHD2, PEX16, SPG7, RGCC, SCRN2, DYSF, ZNF142, SPRING1, NENF, CBS, ZNF787, NABP2, KLHDC3, UIMC1, AKR7A2, ITGA9, ZNF708, NDRG3, NHSL2, DOHH, BCKDK, STEAP1, STX10, CSK, HSD17B6, ZNF397, H3C11, TMEM201, SFXN2, C1orf50, ZNF234, LAMA4, VARS2, ZFP64, FOS, PEPD, SLX9, PCNX3, ZNF681, VAT1, SLC35B2, MBLAC2, INTS2, TMEM39A, PHKA1, LYPLA2, SCRIB, LPP, CCDC40, POLM, BRPF1, RFLNB, PPM1F, FGFRL1, ZNF714, ACO1, LRFN4, FAM86B2, ZNF414, SOX12, HEMK2, PPDPF, CDCA7, SORD, CTIF, CCDC85B, KCTD11, PJA1, LATS2, ZNF783, ZSWIM5, ZNF267, AGO1, CAD, CC2D1A, MLLT3, BEND3, MIIP, SERF1B, ITPRIPL1, SCD, NDST1, FBLN5, HS6ST1, UBTD1, KANK1, TRIM65, AKAP1, ZDHHC8, ZW10, DPH2, TBL2, CTDSPL, FAM50B, LRP3, TSPAN13, POMGNT1, CNTNAP3, ADAMTS1, AASDHPPT, ETV1, HABP4, MGLL, BCL7C, CHLSN, RPS6KA4, ZNF721, MEX3A, CHST14, DPH5, PEX6, KIF15, METTL2A, CDK4, ST3GAL4, MARS2, RPRD2, KRT7, LARGE1, EFEMP1, NOMO2, FDXR, DPP7, MEX3D, FLACC1, SORBS3, UST, RPP25, RIOK2, ZNF579, PDE2A, GLE1, SLC25A42, RBFA, H2AX, ZNF74, TLL1, GNG11, DGCR2, MECP2, H1-3, SMARCD3, FGFR4, FBXW5, SSU72, MRPS34, AFMID, ADAMTS4, SMAD6, RPUSD1, EGFL7, USP21, SLC6A16, MICAL2, LDB1, COQ2, RBM15, POGLUT2, PANK1, TSEN34, ESRRA, SLC35E2B, GLTP, CDYL, PHACTR2, ROGDI, RNF41, EIF4EBP1, IDH2, ANGPT2, GNAI2, SCD5, TMEM41A, ZNF77, MRTFA, TRABD, MRPL41, GSTM4, PER2, RABL6, TEAD2, EIF3F, ADHFE1, DCAF15, SMN1, BCL7B, H4C8, TMEM134, FAM171A1, PRR5, CLDN5, MRAS, MCRIP2, PRPF19, ZNF585B, LDB2, IER5L, MT1X, RAB11FIP4, RILPL1, CDC42EP1, KIT, MED30, CBX1, NOL4L, PFKL, MAPK12, H1-5, CCNF, MARCHF3, DPH3, HSPB1, OSBPL11, MAGED1, MTIF3, LTBP2, SHISA3, ADRB1, IQCE, ORAI1, STK33, NME4, USP13, KRT80, RUVBL2

Column: JCMM-24-4981-s006.xlsx-up_siWTAP_vs_siNC-Unnamed_1
Caption: and 495 down‐regulated genes were identified in WTAP‐deficient endothelial cells, respectively (Figure 2C; Table **S5**)  Table S5  Click here for additional data file
Genes (437): CRLS1, NME4, RAB11FIP4, NES, PLEKHG4, POLN, IER3IP1, CTSD, C1orf122, ETAA1, MRAS, ZNF714, MAGED1, ZNF585B, KIF15, C1orf50, METTL2A, SERF1B, PDE3B, AGO1, DCHS1, ADAMTS1, SH2D3C, INPP4A, POLM, CCNE1, CAMLG, RAVER1, ZNF354C, ITGA9, NPM3, CC2D1A, SOX12, ZNF708, ANGPT2, MIIP, ACO1, BCL7A, VOPP1, DENND10, PDE2A, BRPF1, RGPD5, TSHZ3, MTIF3, KRTCAP2, PJA1, ID1, HEY2, SUFU, MGLL, ZBTB46, CSNK1G2, PGAM5, DPH3, SLX9, CDK4, RFLNB, HIC1, TRIM65, EPN1, RIOK2, HMOX1, CAD, PEX16, TFRC, CCNF, CDYL, NUCKS1, LIMK1, ZNF234, ZSWIM5, PANK1, ESRP2, CDR2L, EGFL7, SLC2A1, OSBPL11, H2AC11, PHACTR2, ADAMTS9, BRI3BP, FEZ1, DOHH, BICD2, BCL7C, ZNF593, HABP4, TMED8, KCTD16, MYC, TYSND1, TPM2, H3-3A, H2AJ, CCDC40, ZSWIM4, CTSF, MEX3A, DBN1, KLHDC3, RABL6, MRPL41, FBXW5, LNX2, FLACC1, CBS, NACC2, ZFP62, KCTD11, PDE3A, ST6GALNAC4, MEX3D, FAM171A1, ZNF77, ADHFE1, POGLUT2, PCNX3, MAML1, FBXL15, RNF41, MRPL36, ADAM15, STK33, ICAM2, BCAM, CYP27A1, HAUS8, RGS19, SCD, HSPB1, ANKRD33, USP13, RBM15, LARGE1, PECR, ADAMTSL1, BUD13, FBLN7, PLOD1, ESS2, CXCL12, GINS3, LYPLA2, TMEM117, TPGS1, NOLC1, CARS2, EDDM13, FBLN5, TSPAN13, MAPK12, PEPD, CDC42EP1, SCRN2, RGCC, PKP4, CBX6, CA11, SLC27A4, DUSP23, TMEM39A, ZNF74, VPS37B, FOS, SCD5, LATS2, ADRB1, GPRIN1, ALDH1B1, GAS2L1, TMEM201, MECP2, ANKRD36, MARS2, RALGPS1, IMPDH1, ACTR1B, VWA1, LRFN4, TRABD, ZNF721, LDB2, KCTD1, ZNF180, MSL1, FAM50B, SPRING1, SHISA5, LAMA4, USP21, TUBD1, LTBP2, GLE1, ENC1, SOX4, MT1H, NOL4L, G3BP2, CHST14, ITPRIPL1, APLP1, ZNF43, RGL3, DPH5, DIPK2B, AFMID, ZNF579, PHKA1, FBRSL1, ANGPTL2, HEMK2, RRM1, DPH2, VARS2, MEGF9, MICAL2, TEAD2, PFKL, EHD2, FAM3A, MECR, GANAB, RPS6KA4, VAT1, ARHGAP39, UBTD1, ADAMTS4, PROSER3, DPP7, GCAT, DUSP22, SNRNP25, EFEMP1, G6PC3, GLTP, BCL2L1, LRP3, BTBD2, STRIP2, RILPL1, TBL2, ARHGEF9, CNTROB, ESRRA, CSK, NABP2, MPZL2, GSTM4, NR2F2, TESK1, FDXR, CTIF, RPUSD1, CBX1, CNTNAP3, RNF187, SCAND1, SHISA3, RPP25, MT1X, TOE1, MED22, FGFR4, ULK3, GNAI2, BCL7B, RRP9, H3C13, AKAP1, RPRD2, SORD, SORBS3, ZNF414, KRT7, CCDC107, SMTN, UST, AKR7A2, TTLL12, MCRIP2, OXLD1, MVB12B, H2AX, TRUB1, SLC66A2, CHLSN, GPSM1, H1-5, KLHL22, SYDE2, ROGDI, HS6ST1, PSPH, ZW10, ZDHHC8, CCDC85B, CCDC57, SPG7, COQ2, MRTFA, ZNF397, STX10, MRPS34, MYBBP1A, ZFP64, MTCH2, SSU72, ABT1, NDRG3, MBLAC2, PER2, TSEN34, FAM86B2, SMARCD3, TMEM97, SDF2L1, RBFA, TPM4, ZNF777, DVL1, PPM1F, CATSPER2, IER5L, TUBG2, SLC25A42, STK11, THAP7, MARCHF3, MED30, BEND3, NHSL2, IDH2, TMEM160, SCARA3, NAF1, BFSP1, EGLN2, LDB1, SLC35B2, DIXDC1, SCRIB, MMP14, PRDX4, SFXN2, AASDHPPT, RAC3, MAP2K2, CYB5R5, GMPPA, PRMT6, HACL2, ZNF787, CDCA7, SMN1, HACD3, DYSF, DGCR2, KAT14, DCAF15, KANK1, IQCE, UIMC1, ZNF142, KRT80, CRELD2, PPDPF, EIF3F, TCF3, SLC6A16, PLXNB1, INTS2, NELFB, WDR76, TMEM134, CENPB, GNG11, BCKDK, PEX6, CCDC32, HYAL2, TLL1, GHRL, ZNF267, POMGNT1, CLEC14A, PIP5K1C, SEMA6B, MCEE, LPP, ZNF681, FSCN1, TMEM41A, FGFRL1, H1-3, KDM2B, EIF4EBP1, ST3GAL4, UBTF, LPCAT1, FAAP100, SHISA2, ZBTB45, SIVA1, PITPNM2, NENF, DGUOK, CLDN5, VAMP7, NOMO1, CHAF1A, SLC35E2B, H4C8, KIT, NEGR1, ETV1, PRPF19, LRRC36, ZNF783, CTDSPL, PTMS, RUVBL2, MLLT3, HSD17B6, SSNA1, FANCB, BAIAP2, STEAP1, DYNC2LI1, CENPM, NUP107, NDST1, AADAT, PHF3, PRKAR2A, PRR5, SMAD6

Column: JCMM-24-4981-s006.xlsx-down_siWTAP_vs_siNC-siWTAP_vs_siNC_down-regulated_genes
Caption: and 495 down‐regulated genes were identified in WTAP‐deficient endothelial cells, respectively (Figure 2C; Table **S5**)  Table S5  Click here for additional data file
Genes (493): DERL3, TNFAIP6, MSX1, SEC24A, CMPK2, ZC3HAV1, APOL1, CYLD, CTSS, CEP162, ISG20, C11orf24, CNDP2, NUAK2, SERPINE2, TNC, CASP3, THEMIS2, CCND1, PDCD1LG2, MAFA, TMEM106A, TTLL6, OASL, LGALS9, AFTPH, GCA, TRAFD1, PCGF5, NLRC5, GBP5, MBP, WDFY1, TPBG, XYLT2, COA5, IL1R1, FOXP1, CARD19, CPED1, CASP4, SOCS5, SPX, CD44, TRIM35, TENT5A, C5orf22, TNFSF18, CD2AP, CADM1, FBXL13, SLC35A1, ACSF3, HLA-C, CD83, NID1, SOCS1, GLB1L, IRF2, IFI27, SCARB2, ATP8B2, HERC6, FANCF, TRO, CXCL1, P2RX7, CCSER1, EMC2, FER1L6, ASXL3, PLAAT3, TNFAIP3, TEC, MX1, KLHL28, NCOA7, EPSTI1, IL1B, GMPR, DDR1, EBF4, RANBP6, TMX1, ISG15, SERPINB9, RRAD, PCDH17, SULF1, IRF8, NKAIN1, SYNPO2, IL36G, SP6, IFIH1, NLRC4, TSNAXIP1, GOLM1, SETX, RGS16, IFI44, SELE, RICTOR, MEI1, CFI, LEPROT, UXS1, SOD2, PLAU, C1R, RAB11FIP1, TMEM62, GPNMB, P2RX4, FZD8, CPEB2, ZNFX1, MTMR11, TSG101, CELF4, PATJ, CASP1, GRAPL, IDO1, SLC25A30, CXXC5, APOL6, CXCL8, BST2, TNFRSF21, SHTN1, DDX60L, SELENOS, GFPT1, COQ10A, THSD1, HERC5, CST3, EPHB1, ARID3B, MYLK, IFITM3, ANK3, TNKS2, YOD1, RGS20, METTL4, GFPT2, ZFP36L2, CCL2, PMAIP1, PTPRR, IRF1, CSF2, SERPINB2, RIPK2, CCNA1, TNIP3, LGALS8, IFI35, TNFSF10, MEGF11, ZNF425, TNFSF13B, RPIA, ALCAM, HDAC9, NPIPA7, SERPINB1, LIFR, GCNT4, CX3CL1, MAP1LC3B, TRIM38, SNRPB2, NQO1, ADRB2, APOL2, TLR3, CXCL10, CEACAM1, GBP2, PLEKHA4, TAP1, TRAPPC6B, HAGHL, LRCH1, BLZF1, LGMN, BMF, SLC7A2, GRAMD1C, ZDBF2, ITGAV, ESM1, GCNT2, LAMC2, SLC39A11, GBP1, PRKAG2, HLA-A, CD274, CXCL11, IFIT3, DCP1A, RET, TYMP, TCEA1, C14orf93, TRIM14, KCNT2, IFIT1, AHR, CCNYL1, DDX60, ABCA9, TRIM21, PURG, NEMP1, HLA-B, CD47, SLC41A2, GALNT14, SEMA4D, NSUN7, MOV10, PTGFR, JAK1, POP1, LAP3, DOCK11, CARD6, GTF2B, TDRD7, IFI6, TMED2, PHLPP2, SP110, FAT1, CXorf38, MTA2, CXCL3, ARL6IP5, NBN, CSF2RB, CEBPG, LMO2, TXNRD1, CSF1, VPS13C, BTN3A3, IRF5, HHEX, MAP9, HIVEP2, TNFSF13, PGM2, CCL5, CSGALNACT2, ATP8B3, NMI, SLK, STARD5, PPM1K, VCPIP1, ACSL5, PPP2R1B, RNF114, HLA-E, DEPDC4, PABIR1, BIRC3, GANC, CBFB, GPR180, TRIM69, CBX4, NSUN5, SYBU, CMTM1, LAMA3, SLFN12L, IL32, CD69, ZNF717, HIPK3, PARP4, ACADSB, ADIPOR1, TNIP1, MYB, LITAF, RASSF3, TRAF1, MLKL, PLSCR1, IL7R, TNFSF15, ZEB2, CTRL, LGALS3BP, TBCE, SWT1, DCPH1, ZDHHC2, KYNU, LRBA, LRCH2, TMEM9B, GCH1, VBP1, IFIT2, TRIM22, TXK, CDKN3, PI4K2B, ESPN, SAMD9L, NOMO3, DSP, UGCG, CENPQ, GARIN1A, RSAD2, MPP2, XRN1, H4C12, GBP3, BCOR, BTN3A1, STAT2, AOC3, FZD6, NUAK1, PLA2G4A, UBE2L6, UBA7, ADAM9, DCLK3, WTAP, ATP10A, STAT4, ZNF707, GREM1, CHKB, N4BP1, WARS1, MX2, CPNE4, TIMP3, YAE1, ASAH1, IFRD1, CLCN6, STAT1, EGR1, KLF5, MDC1, BATF2, NSUN2, TNNT1, GCC1, PTPN4, FZD5, XAF1, TIPARP, CSRP2, C1S, PDZD2, RUNX3, SIX4, SPRY2, TAB2, ASAH2B, BCL2A1, ELAVL2, ICAM1, CHRFAM7A, FBXL17, OPTN, PLEKHM3, IL11RA, RAB3GAP1, GPRC5A, GBP4, IFITM2, TLN1, BCL2L13, TMEM140, RNF213, PROX1, SATB1, TRIM9, KBTBD8, TBX15, CAMK2D, IFIT5, APOL3, CYP4V2, BET1, FRMD3, PLIN2, CLEC2D, PLCD3, ZC3H12C, MSL3, GLIS3, NEB, CCL8, R3HDM2, PCSK6, BTC, MCTP2, ACAD10, TCEAL7, EGFLAM, LAMP3, RIGI, APOBEC3G, FST, AMY2B, SLC25A28, NFKBIA, FOXO3, DLL1, PNPT1, B3GNT7, PLEKHH2, C1GALT1C1, CXCL2, COL17A1, S100A4, PPP2R3A, ZNG1F, GRAMD2B, SAMHD1, S100A10, IL1A, B4GALT1, LY6E, IL15RA, CPEB3, PPIL6, RTP4, DENND2B, GABRE, SDC4, FCHO2, STK4, GADD45A, ANKEF1, POPDC1, PARP14, B2M, CXCL6, IDS, FERMT1, CAP2, CLDN14, DTX3L, HDAC6, ATF3, CSF3, RASGRP3, CCL20, AMIGO2, PTK2B, CYP2J2, BTN3A2, SAMD9, SPATA6L, TNFRSF9, RPL41, CXCL5, GEM, CFB, PRR5L, UBD, IFITM1, RNF19B, HR, KLF11, NBPF8, COXFA4L3, EFCAB14, RRAGC, L2HGDH, VCAM1, SAT1, STX11, SEC61G, B3GNT2, IL6

Column: JCMM-24-4981-s006.xlsx-down_siWTAP_vs_siNC-Unnamed_1
Caption: and 495 down‐regulated genes were identified in WTAP‐deficient endothelial cells, respectively (Figure 2C; Table **S5**)  Table S5  Click here for additional data file
Genes (487): ATF3, CSF2RB, FERMT1, CLCN6, FRMD3, SPATA6L, AMY2B, MOV10, RGS16, CADM1, RRAGC, MBP, MTA2, LAMA3, GFPT1, UBD, CXCL8, SLC25A30, NSUN2, NMI, IFITM3, GLB1L, MEI1, CPEB3, PROX1, CPNE4, MPP2, RET, NLRC4, LGALS8, ADIPOR1, CMPK2, SNRPB2, RNF114, GCC1, RNF19B, SAMD9, NOMO3, PARP14, CCNYL1, METTL4, AHR, FBXL17, TCEAL7, CCND1, L2HGDH, BMF, STAT2, MYLK, RNF213, ACAD10, CTSS, IFIH1, ZFP36L2, SHTN1, PMAIP1, ALCAM, IRF1, TSG101, APOBEC3G, IFI6, CSF3, SERPINB2, IL1B, PLAAT3, GBP4, EFCAB14, HAGHL, TNFSF10, TNFRSF21, CASP4, FZD5, GTF2B, ANK3, CSRP2, TEC, MSX1, CXCL1, NSUN7, IFITM1, COXFA4L3, GCA, ISG20, TAP1, SLFN12L, PLA2G4A, FCHO2, SWT1, PABIR1, TRAF1, KCNT2, IFI27, TNIP1, OPTN, PURG, TMEM62, TNC, SPX, CNDP2, RTP4, CYLD, EBF4, DDX60, IL1A, COL17A1, LEPROT, STK4, ZNF425, CBFB, GOLM1, PATJ, IL7R, UBA7, C5orf22, UGCG, DERL3, GALNT14, CD2AP, CD69, RICTOR, RPIA, WARS1, PTPN4, LGMN, STARD5, HLA-B, DSP, RASSF3, GANC, PLCD3, CCNA1, PTGFR, ASAH2B, SEC61G, C1S, MLKL, ATP10A, OASL, TTLL6, MEGF11, EPSTI1, TNKS2, SERPINB1, NFKBIA, EPHB1, BTN3A3, GBP5, MSL3, CASP3, LAMC2, TMEM140, BST2, IL15RA, GPR180, CDKN3, HDAC6, DCPH1, IRF8, CD83, RASGRP3, CCL20, EMC2, TNIP3, B3GNT7, GBP3, GREM1, ADAM9, ACADSB, TRIM38, SPRY2, PNPT1, GMPR, DDX60L, TRO, TNFSF13B, PPM1K, ELAVL2, APOL1, GRAMD1C, FZD8, ISG15, KLF11, NEMP1, IFITM2, IL1R1, GCNT4, CXXC5, PCDH17, CEACAM1, HIVEP2, LY6E, MCTP2, VPS13C, THEMIS2, WDFY1, VBP1, CAP2, SAT1, LRBA, IDO1, NSUN5, CPEB2, CXCL10, DLL1, IFI35, IL6, TMX1, FANCF, FBXL13, TRIM22, CEP162, DENND2B, CSF2, SERPINE2, AFTPH, APOL6, IRF5, GADD45A, CENPQ, CXCL5, DDR1, PDCD1LG2, IFIT3, FZD6, BCL2A1, IL36G, ZNG1F, ICAM1, TNNT1, MAP1LC3B, SLC7A2, PDZD2, S100A4, C1R, TIPARP, THSD1, CFI, ZDBF2, LITAF, IFI44, TNFSF18, GRAPL, STX11, BCOR, HIPK3, LRCH2, GABRE, SP110, KLHL28, TDRD7, ZC3HAV1, IFIT2, SLC35A1, SETX, SAMHD1, SCARB2, NEB, TRAPPC6B, TAB2, SATB1, FAT1, NUAK1, CYP2J2, CHKB, TNFAIP6, CX3CL1, ZEB2, ARL6IP5, RUNX3, ARID3B, IDS, AMIGO2, CASP1, LIFR, CYP4V2, BTN3A2, BTN3A1, SIX4, LGALS3BP, ADRB2, FER1L6, DOCK11, NBPF20, TMED2, TNFAIP3, FOXP1, TMEM106A, HLA-A, CAMK2D, PHLPP2, GPRC5A, POPDC1, HERC5, VCPIP1, SEC24A, GCNT2, PPP2R1B, EGR1, SOCS5, GPNMB, B3GNT2, NLRC5, LGALS9, TSNAXIP1, TNFSF13, XAF1, CTRL, ZNFX1, WTAP, LAP3, TBX15, SYBU, TXNRD1, B2M, TENT5A, TNFRSF9, HR, PTPRR, CELF4, CXCL3, POP1, RSAD2, CD44, CLEC2D, RIGI, PLEKHA4, ZDHHC2, GLIS3, FST, DTX3L, SLC41A2, CCL8, COQ10A, IL32, S100A10, CD274, RGS20, GBP1, CSF1, ATP8B3, COA5, JAK1, C1GALT1C1, PRR5L, BTC, RAB11FIP1, ESM1, CSGALNACT2, UBE2L6, ZNF707, SULF1, TRIM14, SLK, PPP2R3A, SOCS1, RRAD, APOL3, ITGAV, CBX4, CMTM1, PLEKHH2, CCSER1, TYMP, LAMP3, NBN, HLA-C, PRKAG2, XRN1, ACSF3, RANBP6, TXK, STAT4, CXorf38, TPBG, BATF2, KYNU, SELENOS, CARD6, IL11RA, CXCL2, NCOA7, PTK2B, TRAFD1, N4BP1, PI4K2B, SAMD9L, CXCL6, RAB3GAP1, SLC25A28, EGFLAM, MX1, FOXO3, TNFSF15, ZNF717, ESPN, SDC4, STAT1, CHRFAM7A, MTMR11, PLIN2, KBTBD8, ANKEF1, ASXL3, PLEKHM3, GEM, R3HDM2, NKAIN1, SYNPO2, DEPDC4, IFIT1, HDAC9, YAE1, GARIN1A, PCGF5, GFPT2, SLC39A11, CPED1, TRIM21, CARD19, MX2, NUAK2, ASAH1, ZC3H12C, XYLT2, MAFA, SEMA4D, IFIT5, DCLK3, MYB, SELE, HERC6, PCSK6, P2RX7, PARP4, ATP8B2, TIMP3, IRF2, TLR3, C14orf93, TMEM9B, ABCA9, HLA-E, BLZF1, VCAM1, TRIM69, NID1, CEBPG, AOC3, GCH1, MAP9, BCL2L13, GBP2, TLN1, ACSL5, CD47, MDC1, CFB, B4GALT1, RIPK2, P2RX4, KLF5, PGM2, NQO1, BIRC3, CXCL11, APOL2, TRIM35, LMO2, HHEX, CLDN14, IFRD1, PLAU, PLSCR1, RPL41, GRAMD2B, UXS1, CCL2, TRIM9, C11orf24, YOD1, CST3, BET1, SERPINB9, SP6, LRCH1, PPIL6, TCEA1

Column: JCMM-24-4981-s004.xlsx-Normal-AVM_差异基因列表-BAVMs_vs_control_down-regulated_genes
Caption: 2680 and 2438 genes were significantly up‐regulated and down‐regulated in brain AVMs, respectively (Table **S3**)  Table S3  Click here for additional data file
Genes (1850): RETREG1, PMF1, RAD54L, ANO10, CFL2, SLC19A2, GDF9, CHTOP, FOSL2, NUP107, CA14, RFC1, CLMP, GNAL, SPART, SACK1C, MED1, ABHD5, WHRN, TNFAIP2, EYA1, MORF4L2, SIK2, SLC43A1, KCTD14, CEACAM6, CLIC4, BTG3, F11, EID3, KBTBD2, SERTAD3, CNOT8, BLID, UBE2D3, TCTN3, TP53INP2, PPP4R2, CNOT1, MED30, SLC5A5, PCF11, AKR1C2, TJP3, CCNK, MYRIP, DSEL, ATXN7, LZTR1, TBX3, ARHGEF39, AUP1, IRS4, DUSP1, IKBKB, TEX55, CMKLR2, NCKAP5L, NUP54, MROH9, BANP, CARHSP1, TULP1, TAF4B, ECM2, SPINK4, DOT1L, TNFAIP3, SLC41A1, PLCB4, AZU1, IRF2, TNFRSF18, RNF185, CTBP2, PEX19, FOXD2, EP300, PCDHGB4, CCNB1IP1, NCOA3, ZNF141, PCDHB16, FOXP2, JOSD1, CSDC2, GFPT2, LAMA2, CEBPB, PLCD4, MAP2K6, ADPRHL1, ASXL1, NCCRP1, AHSA1, PTGDS, BDKRB1, ANXA5, PM20D2, GPRC5A, CDO1, SCNN1A, SIDT2, HNRNPU, C9orf152, YY1AP1, NFIL3, GLP1R, EBF3, SLC2A12, ILF2, OCLN, KIRREL2, KHDC4, NT5C1B, CAST, CFLAR, SEC24B, CDC14B, KCNK2, TRPM6, ETFB, KCNK5, LPAR3, KAT6A, MTO1, TFDP2, RHBDL2, SRSF2, ITGA10, PRSS53, MAP4K5, TGM1, TMEM64, PICALM, GRPEL1, SNED1, HSPA9, KDM6B, SMN2, TXLNG, RANBP3L, NCOA2, GBE1, SLC13A3, NTRK3, TGIF1, ARRDC2, PLXNA3, TJP1, ADNP2, HAPSTR1, SNAI2, IFRD1, CD55, PKDCC, GSPT1, SLCO4A1, PTP4A1, AVPR1A, SRRM2, TRIP12, PLSCR2, HDLBP, AREG, ARF4, NKX3-1, AFDN, PPP2R3A, NOTCH2, ACO1, KIAA1191, CEP57L1, ECPAS, MYL1, EGFR, ADIPOR2, GPR161, TRA2A, AADAC, ELAPOR2, ADRA2B, HS1BP3, TMEM38B, CALCOCO2, BSDC1, TKTL1, FBXO8, AMOTL1, RTL5, DENND2C, RBM5, NPHS1, CCDC163, SPACDR, TEAD1, ITPR3, PLIN5, HECTD2, INSR, PACSIN3, OAT, NPHP3, RNF141, SLFN11, UTP4, TUT7, ZNF512, DLST, PPP1R15A, SLC6A4, STAG2, CTNNAL1, ISM1, ZSWIM6, SERBP1, SESTD1, FKBP4, CHP2, LARP4, GABRR2, SLC44A4, BCL9L, ISG20L2, MMUT, KLF4, MYBPC2, S1PR1, GOLGA4, MT1A, ELOA, SRARP, CDKN1C, TMX2, BMX, ATP1A2, WNT6, ZBTB16, EFNA4, SYNE2, MAPK8, TM4SF1, PCDH18, RNF152, UBAP2, SERPINE3, PMP22, C9orf153, PQBP1, WFDC2, ZC3HAV1, ZNF275, MDN1, CDC42SE1, PABPC1L, TRAF4, FGFR1, SIRT1, GCSAM, GNL2, MOV10, GCLC, UCN2, PRR29, GRK7, MRPL44, PSME4, JMY, WWC2, RPL24, DDX3X, GABPB1, ATP10D, PAN2, AMPD3, TFG, CLDN19, ZSCAN22, NBEAL1, PDE1A, ZNF331, FOXP1, LSMEM1, FER, F10, NFATC3, RASSF8, FAM110B, CHSY1, NBL1, MTERF2, SNX9, PRP4K, TMPO, WFIKKN2, PARP16, COL2A1, EDIL3, NAB1, SRSF4, COCH, OR7C1, SLC38A11, KDM3A, LDHAL6B, PTK7, VAMP3, CDC42EP2, TUBD1, ACSL4, TMPRSS2, RPL35A, RALGAPA1, B4GALT3, GJB2, CPSF7, RNF169, VWA5B1, HYI, PTN, FAT4, DNAH17, SLC9B1, SLC26A7, BMP6, DUOXA2, KDM5B, LARP1B, FER1L6, PPP1CB, SLPI, RAF1, TLE4, PHIP, PYGO1, CRY1, RPL12, RAB21, CLDN2, UHRF2, SLC52A3, TOMM7, SLC16A4, RNF10, ZC3H12A, SGCE, KDM6A, SLC35D1, EPHA7, CHST15, ACVR1, USP3, CYSTM1, ORMDL2, CCNH, DSP, NUDT17, PRDM6, ODC1, ARCN1, SYNJ2, SPTLC3, FAXDC2, FGFR2, MSTO1, PWP2, CAVIN2, DDIT4, CHMP1B, ARFGAP3, GKAP1, IL17RC, TBC1D23, TLE6, PCID2, NUP88, EIF1B, HACD1, CTNNA3, NUP153, MXI1, ZBED8L, DENND5A, DMKN, THAP2, DYNLT2, COLEC12, TMEM59, POLR3D, IL18, SLC19A1, PLAGL2, MAMDC2, NUP98, ITPRIPL1, CSF3, TRMT44, SYPL1, CRK, ABI3BP, HCAR1, ERGIC1, MMGT1, NINL, IGBP1, WDR86, ZNF83, SLF1, CYP4B1, USP6NL, SLC10A6, GATA5, CNKSR3, NBPF20, CRYGN, FAM124A, RIOK1, ADAMTSL3, CAPN13, LDHC, TMEM97, ZNF878, ZRANB1, OR56B1, RPL6, NBPF10, FGFR4, HSP90AA1, RPS6KB1, CDC45, RBBP7, ZKSCAN7, STK3, MLPH, RPS2, C21orf91, CCL2, WIPI1, HNRNPA1, PPFIBP1, NCOA1, CD40, QRFP, URB1, SPSB2, TOPORS, INVS, MED13L, ERICH4, MMP19, AFF4, SLC6A13, SIX4, TECR, ALDH3A2, HSD17B1, ZFAND2A, WNK4, DCDC2, IL17REL, POLR3C, UTP11, ALDH1A2, DHX34, EQTN, CLDN15, SUMO4, JAM2, ZNF207, APOLD1, INTS6L, ZNF281, PDGFD, ADGRF4, TAF1D, NDRG1, PPP6R3, FZD9, CNN2, RAB33B, TGIF2, ATP13A3, TNFSF15, RCC1, NAA15, PSTPIP2, UBTD2, RPL5, ZDBF2, SAV1, ADCY3, SNIP1, DNASE1L2, PABPC5, IGF2BP2, STARD10, CAV3, INTS6, CDC20B, SESN1, ASL, HSPA1B, SLC16A6, ZBTB2, TNFSF18, COPA, CCL22, GLT8D2, GCH1, WNT11, UBE2D1, RYBP, DAPK1, STAT3, ABCF2, FRYL, TTC17, XBP1, COL4A5, MSH6, TXNRD1, ZNF670, TMEM253, SPINT2, KCNE4, FKBP5, ARHGAP10, RBM10, FUNDC2, EFCAB14, ARHGEF2, TRPM7, BTD, SLC6A1, ROBO1, NUP188, LDHA, PDE4D, RERGL, NAXD, HDGF, MOB3C, BNC2, TBX18, SEMA3C, NHLRC2, SOWAHC, ADRB2, EDN1, CTNNA1, SARNP, TMEM52, FAM222B, CLMN, PER1, ZNF548, INO80D, RPL30, CDH1, FSCN2, VIT, POF1B, MYOZ2, MYOZ3, HBP1, HYAL1, ELOVL7, DNAJA4, SMARCD2, USPL1, ACADL, METTL21A, EMP2, CEP83, PHF2, SOD2, MYCBP, PDE12, AOC2, ACSS2, CBLB, MACO1, KIAA1958, BPGM, GEMIN5, MRPS24, SSTR2, NFE2L1, WDR72, SLC13A4, FAM107B, DPF2, RBM14, SLC5A10, NUP58, ADAM33, ATRIP, RPL21, ST13, ATL2, MESD, BTG1, KANK1, ELP1, ARL2, ZDHHC3, NEK3, STK26, TTC19, DDX17, PATJ, EIF1AD, KCNK7, SLC22A1, AAMDC, LDLRAD3, ACAT1, RARRES2, USP54, GABARAPL1, NOP2, SRRM1, AKAP12, VPS37A, PCDHGB7, TRIM31, MPC2, STIMATE, FBXO46, MYH6, PTGER2, TPBG, SMCHD1, PCDHGB5, SLC7A2, BZW1, SCGB1D2, FANCE, PI4KB, NXN, MUC4, PROZ, HDAC4, NBPF8, PHF8, DSC1, PRX, SLC35G1, MAPRE1, ATP11A, CEP120, SLC9B2, PRMT5, MED13, NT5DC3, LYSMD3, PRPF8, RCOR1, SMTNL2, EIF4A1, RPL41, MGARP, MED21, PROSER2, ZNF300, APBB2, DNAJB9, NR6A1, S1PR3, CRABP2, ASIP, NOLC1, CSF1, PPARA, ANGPTL7, TSG101, TMOD1, ACE2, JADE3, ALG9, GRB10, GPN3, RPL23A, CASP9, TCP1, ZNF146, PTGFR, PGRMC1, KMT2C, THOC6, ZFHX4, PLEKHG4B, MCOLN3, NFKBIA, SH3RF1, SERPINB1, CLEC2B, BTAF1, ECEL1, PLD1, TENT4A, KRT15, DDX27, PCDHGB2, PARD3, HNRNPDL, MED24, TBCK, KRT19, MOB4, CTAGE4, ATF4, H2AX, DSC3, SPIDR, BMP4, YWHAQ, GADD45B, PDZK1, ROR1, SF1, DYNC1I2, DSG1, PFKFB4, ZBTB35, LRRC3, GUCY2F, PIGU, GK5, EFNA1, GABPB2, FNDC11, AKAP1, CTNNB1, ZNF473, ANKRD17, ARL4D, MTUS1, PLA2G3, KPNA2, SHROOM1, ESYT2, ZC3H7B, PROS1, OTUD4, DMC1, CRADD, AKR1C1, DNAJB6, SSBP3, OR2H2, SLC25A30, CPNE8, SPINK7, RPS7, CLCN2, BEST2, TIFA, PRICKLE3, GPHA2, PIAS1, MECOM, C2orf42, ILF3, SDF2, PNLDC1, EHF, INSIG1, POLR1F, SERPINB8, CFB, ERCC1, SAT1, OGN, NFKB2, OXSR1, SF3B3, PLPP3, ZXDB, FARP2, AKR1C3, BICDL2, NUP35, CLCA2, SLC39A6, LMBR1L, SGMS2, LONRF1, BTC, PHLDB2, SLC6A20, TPD52L2, MRNIP, ICAM2, TG, BIRC3, ZNF181, ARID2, RANGAP1, TMEM70, STXBP4, RPS24, CCN4, NACA, ADAMTS5, HNRNPC, ARHGEF5, SPATS2L, EPS8, RND3, YBX3, OR51E2, IAH1, WBP1L, SPEN, CIMIP2A, CLK1, RRAS2, C5AR2, CRABP1, ARL13B, PTPN13, KLHDC7A, SEMA3D, PNRC1, LAMC2, NUAK2, CALCA, KCNJ13, GRTP1, IRF1, CREB3L2, NDNF, ZNF593, EEF1B2, ZNF597, RPS11, WDR20, AKAP13, SAFB2, CMSS1, EZH2, STIM2, UBR1, RALGPS2, PGM2, CYP4X1, SLC71A1, LLGL2, WDCP, TFAP2C, CERS5, KRT1, FHIP1A, FBLN5, VHLL, TOR1AIP1, SMTN, KLK8, CA9, CES1, DUSP22, ZNF385A, PIM3, LRG1, SMG6, SIAH2, TMEM88, LATS2, KLF8, IGF1R, TMOD3, IL33R, ZDHHC5, MAGEA8, REL, PIK3C2B, HDAC1, ARHGAP17, RCL1, SALL4, HAL, ALG13, TRIP10, CPSF4L, HAS1, FIBIN, CHRNA10, CEACAM19, DDX5, SPAG9, LAPTM4A, FBXL7, BAG1, MSX1, PPARGC1A, TSC22D3, NPC1L1, HDAC5, PGGHG, ZHX2, SOX7, NUP160, NOP16, S100P, UNC13B, SLC10A3, ETF1, FXYD4, PPT2, BNIP3L, SLC7A1, PTGS2, NASP, RSRC2, BCORL1, PABIR1, ZNF648, TEX10, KLF15, PDE8A, TIMM23, GADL1, EVA1C, ETS2, DPH1, ERRFI1, TBX6, CA13, PCK1, NFE2L2, TREH, MGRN1, NOP58, AOX1, PTPDC1, BCL6, HSPA1L, EPHA2, OR2A1, MPP3, SMURF2, ZBTB34, ANKLE2, ANAPC16, OVCH1, SH3BP4, GABRE, MYL6, PPP1R1B, XRRA1, MED28, SLC9C1, CHIC2, SAFB, MPST, RPS13, PDE7A, PABPC4, SERPINA4, BAG3, KIAA1328, NUDT4, MEPCE, LRCH3, SFMBT1, SLC22A23, PVRIG, KPNA6, PERM1, SLC47A1, TUB, ASTL, RPL14, ZNF347, ABL1, EIF2AK3, TRPM3, GNG8, RFLNA, CYB5D1, SMARCC1, TMEM150A, TRIM29, SCMH1, CCNL2, TSTD2, SNX1, RNF139, TMEM100, ARID5B, ARSI, DHX9, AFF1, PRMT1, STAB2, GPBP1, ARGLU1, NUFIP2, SCEL, AHCYL2, AVPI1, ZNF655, CNBP, FGF10, TTLL8, PAWR, NFKBIZ, SLC1A5, MPZL1, CDC14A, KIAA1217, CRYBA1, BMP8A, VDAC2, SELENBP1, MRPL33, CHRAC1, SLC25A28, LEPR, JAK1, UBB, C18orf54, DNAJB1, PRPF39, SLC9A4, OFD1, PIGV, C17orf67, CCDC117, CYBRD1, YPEL2, FUBP1, KCTD10, DUOX2, CHRNB3, RUBCNL, SLC25A37, MYO10, SIX2, PHB1, MYRFL, PDK4, MED14, RNF103, RRAGC, PXDC1, DCP1A, BPI, LHB, UNC5C, NR4A1, PRKAR1A, C16orf89, TDRD10, HDX, ZIC3, CBLC, CKMT2, BMP5, COL4A6, NFKB1, PRXL2C, UTP20, SLC9D1, DUSP2, TMEM45B, CTPS2, PTPRU, CCT4, DUSP16, ANGPT1, ATP1B3, C4BPA, CNOT2, LONRF3, CNKSR1, PARD6G, MTHFR, CLEC3B, DNAJC14, PDK1, TUFT1, YME1L1, ATF7, ATF6, CFTR, RBM12, CCNT1, FRZB, SLC71A2, ANXA3, NUP210L, PWWP3B, GJB6, SEC24A, NDUFAF3, MASTL, RPL37, SLC37A3, CCND1, QRICH2, MYO18A, EIF4A3, HERPUD1, TMEM120A, DNTTIP2, PTGDR, PRRC2C, MCMBP, RBMS1, DAZAP1, PRKAG2, ICAM1, DDX31, SWI5, SCNN1B, GMDS, SPMIP5, CCDC68, MIER3, HSPD1, CERS2, CDC37, SLC22A2, GPR4, HMGB1, PRLR, PDCD6, LRRC42, TEX14, TMED4, H2AC6, CPA2, TENT5A, SYTL4, PIK3CA, DCAF16, LRRFIP2, SLC6A12, IL6ST, SUN1, RBM22, PLPBP, C1orf167, STEAP4, PKNOX1, TAFA4, GREB1, KANK4, TSPAN1, CCT3, BACH1, RANBP2, ITGAV, SCML1, HSPH1, PCDHGA4, TM7SF2, GNL3, PPRC1, PCBP1, SBDS, DNMBP, XPNPEP2, NAA38, CAPN12, NAF1, ALKAL2, WSB1, PCNX1, DCUN1D3, B4GALT1, CPAMD8, DDX21, PRPF3, CHKA, PPTC7, SERPINE1, AADACL2, SH3PXD2A, LPAR1, PPM1D, CTR9, IRAK2, IRAK3, KDSR, SLC22A3, LGTN, ELP2, SASH1, RPS6, AIFM3, C1orf56, CPD, UBE2H, HES4, ZC3H11A, BAZ2A, DSG2, CYP3A5, C2orf66, TP53RK, APOA1, MEX3C, DDI1, CCL20, TOP1, OGT, SPATA6, JCAD, ANKRD30A, FBXO25, AMMECR1L, KLF10, NCAPG2, SH3BP5, ZNF676, HIP1R, TOB2, TFPI, THBS2, IMPDH2, ZNF841, VSIG10L, RFX1, ZNF844, TMEM184B, VCAM1, TSPAN8, FCHSD2, EFNA2, BACH2, DMBT1, ENTPD6, SLC9A2, SACK1G, CYP1B1, RPS6KA3, NID1, KLRG2, PNRC2, CBFA2T2, ZFAND4, FKBP7, SEMA4A, SELENOK, DERL1, LRRC57, P4HA1, SEMA3B, NCBP3, REP15, CKS2, CLK3, TNFRSF10D, NEK1, ZNF638, FAM174B, ELF2, GGCX, RLF, HAUS4, MBNL2, ADRA1D, ZBTB38, STK24, KIF13B, C3orf52, SON, HSPA8, NHEJ1, PCBP2, ARSG, DXO, F3, ALCAM, TWIST1, TGFBR3, MAP3K20, TRIO, CA1, TAS2R1, RPL34, TOR1AIP2, ZPLD1, KLK10, MFSD2B, IKZF4, TMEM132C, CPEB2, WAC, USP53, SKIC8, SLC10A1, H2BC18, CSAD, DZIP1L, GNE, CREB3, RNASEH2C, RECK, SCUBE1, GTF2H2, FLT1, CILP2, LYPD3, SH3D19, CD46, JUP, ZNF565, ZNF10, IRF6, EDA, STRN3, ACKR3, STIP1, NDRG2, GPBP1L1, DOCK9, SLC26A2, PLEKHG4, RPS27, IL3RA, KLF9, PGK1, ABCA4, SPACA6, DIPK2A, RYK, S100A14, CCT5, ZSWIM7, POGZ, G3BP1, WDR44, MYPN, KANSL1L, KCTD9, OPA3, ASS1, IFIT1B, LRRC37A, PCGF3, HIPK3, TDRP, LETM2, GNRH1, SRSF3, FOXO3, PAQR5, L3MBTL4, TMEM39A, SETD5, KDR, SMU1, ATP1A4, RNF183, SLC22A8, FOXC1, ZCCHC24, MEDAG, CTTNBP2NL, ZFP36, RPL37A, CXCL2, ZFC3H1, TSKU, CLEC18B, UNC45B, PRPF4, OSR1, ACTN3, SRGAP2, PAPOLB, FABP2, ZBTB10, RPTN, OSBPL9, NAB2, ACTRT3, EGFL6, ABCA8, GPC4, FOXK2, FBXO7, PKP2, USP42, KLHL15, TCEAL9, MYEOV, KLF3, PA2G4, ARLN, TGM2, ABCA9, MUSK, MAD2L2, ASPA, KCTD19, RSPRY1, SEC22C, DOCK5, CYTH1, TMTC1, TMEM217, PGAP1, DUSP14, CSKMT, SLC22A6, PHACTR2, INSRR, BTG2, TPTE, PERP, HAX1, SOCS2, PHLDA1, ZNF189, SACK1A, USP36, APOB, SLC38A2, SLC4A7, ADAM17, PCDHB11, C2CD4A, DEPTOR, BAMBI, CHD2, TUBB6, FXR1, CTH, MYL11, TXNIP, RPS16, GJA9, OLAH, RPS27A, USP12, PWWP2A, EIF4G2, PLA2R1, RAB2B, ESR2, INPP1, MID1, ZNF274, GPR83, GCGR, CCDC83, BEND7, PCCA, POPDC1, SLC23A3, CLDND2, TSACC, DNASE1, SLC17A3, SP4, UBR5, TRIB2, HSPA6, NFE2L3, MAT1A, FMO2, PCDHGA8, ARIH1, TMEM236, GATC, CKM, RPS8, EMD, SMG1, PCDHGA7, GTPBP6, ARMCX2, ZCCHC8, ZNF800, USP37, FOXA1, LENEP, FLNB, SFPQ, FNIP2, TIPARP, STK35, KMT2E, HECA, CD164, SPTY2D1, INSC, KLKB1, UAP1, SLC25A29, VEZF1, GPC6, LEAP2, WEE1, PCDHGA11, TMEM181, CPED1, CXCL8, RGCC, EFNB2, PLEKHN1, LGR4, CDV3, TCAP, MPZL2, LY6K, NUB1, MARVELD3, FNDC3A, CCL4, PPP1R15B, BBX, DUSP5, THSD4, MYADM, PCDHGB3, CSNK1A1, RASSF2, IGSF10, KLHL21, GTF2B, CCR9, UBXN2A, TRA2B, DOCK1, PELI1, PLCXD1, CUL1, TTLL10, NXF1, SLC24A1, MOB3B, NNAT, NMUR2, FRK, ITGA5, OXT, HOMER1, MCL1, RCE1, CNOT3, VSTM4, ASPRV1, GPRC5D, PAF1, PDGFRL, CFH, CDK3, CD177, TMEM165, TSC22D1, SYS1, CCNL1, TBPL1, PCDHGA2, TAF7, UGDH, JMJD6, STX4, EYA2, STAP2, SGMS1, ATP11B, SRF, PCDHGA5, KLF6, RBBP6, ALX1, PPP2R1B, HEXIM1, TFPI2, OSER1, ALX4, MED17, DSE, SPEM2, TASOR2, MTRR, PRPF38A, RRP1B, CHD1, ICAM4, TRPM5, CDKN1B, PVR, ANKRD28, SERTAD1, LY6G6C, VPS35L, TP53I11, ZBTB32, SNCAIP, IL18R1, BIRC2, ARNT, PHF10, KERA, EPHX2, SOS2, SIK3, YOD1, MAF, RPS14, GULP1, SLC26A6, TRIM69, ACOT12, ZNF536, LSS, GPX3, ZFAND5, SERINC5, AGTR1, WNT2B, NET1, DDX47, FBH1, MCTP1, DHX15, RPUSD4, LAG3, CNTROB, WTAP, MAFF, UXT, AK3, OR2A42, LIG3, TMEM98, LUC7L, VAPB, ZBTB5, SACK1E, EMG1, SH2D6, ITSN2, LCNL1, DMTF1, ADAMTS9, EDAR, STRA6, METTL4, DNAH2, PDGFRA, SHBG, MISP, BUD31, MET, BICC1, VPS13D, DHTKD1, COL9A3, AMELX, SCARA5, ADORA2B, IL6, NEBL, TBC1D8, SLC39A1, PIP5K1A, TACC1, ZNF140, OMD, KIAA1210, CHMP4C, TPRX1, CDK2, ZNF442, TLE1, PIEZO1, CXCL1, MCC, OR52N1, GABARAPL2, CEMIP, AXL, NDST4, NRTN, IZUMO1R, NIPBL, TRIB1, MTFR1, HP1BP3, DENND4A, FMO4, CHORDC1, EGFLAM, CLCN1, CYB5A, SDHD, FERMT2, CREM, AGMO, TCF15, PCDHGB6, TULP2, ZIC2, NOCT, SRSF6, ANG, AKT2, GLIPR1, APBA3, DHRS3, ADCY5, TTC4, SPAG4, DUOXA1, TCF12, RASA2, ETV3, EMSY, SERPIND1, NMRK2, PDZD8, MYO3A, ZNF644, KATNA1, TFF3, RGL3, MRAP, TRNAU1AP, PDZRN4, BCAT2, ZNF143, PLEKHA3, DSC2, SRRT, CAB39L, KDM7A, TVP23B, IPO7, HTR3E, BGLAP, ALLC, ZNF514, PLPP5, MTRFR, TBX15, GART, NOC3L, ZSCAN9, TOMM34, DHDH, ZNF559, CUBN, RPL9, WNT16, GAS1, TRIM5, POLR2H, PPP1R10, CYP7B1, LSMEM2, MDC1, UPK1B, ENPP6, SKIL, SAMD4B, DCAF1, LRRC17, TSLP, SDE2, IGFN1, UBAP1, ST7L, PRPSAP1, NELFE, EFS, SIK1, CSRP2, MOV10L1, EBF4, SELENOS, KLF5, DIXDC1, C16orf90, CRELD1, AMOTL2, AGO2, ANGPTL1, OXTR, RHOB, ATL3, BAZ1A, PCDHGA6, SMNDC1, NSUN4, IL36R, LCN2, SLC7A11, GBX1, AGO3, PHF13, LYRM1, EPPK1, FRMD7, ARHGEF10, CD274, JAM3, CTPS1, ZNF571, RSRP1, SERP1, FTSJ3, SPINK5, SEMA5A, RBPMS2, INTS3, NR2E3, NIT1, ELL2, PHLDB1, B4GALT4, NPM1, HNRNPM, CAPN7, SLC16A12, CLEC4E, SMAD3, CASP4, EIF4B, COL7A1, AHNAK, NR4A3, KTN1, PCNX4, GOLPH3, MAN2A1, SLC25A21, EMILIN3, HOOK2, HMGA1, PPP1R27, NFYA, STK38, ARMC12, CDKN2AIP, MORC4, SPSB1, CEBPD, MYBL1, MTRF1L, SLC20A2, ADM
